Paper: PMC12221761 (part 1 of 2)
Gene lists read by software from the paper's tables and supplementary files (Rummagene). Names were converted to human gene symbols, whatever the organism studied; row order is not kept.

Column: mmc8.xlsx-Differential_expression_analysi-Table_S3_Differential_expression_genes_of_CD8_T_cells_between_CML_and_healthy_controls
Genes (1396): A2M, AASDHPPT, AATF, ABCA2, ABCA3, ABCB7, ABCC1, ABCC10, ABCE1, ABHD10, ABHD17A, ABHD17C, ABI3, ABLIM1, ABR, ABRAXAS1, ACADM, ACAP1, ACAP3, ACLY, ACSM3, ACTN4, ACVR1C, ADAM8, ADAP1, ADARB1, ADCY7, ADCY9, ADGRE5, ADGRG1, ADGRG5, ADPRM, ADRB1, ADRB2, ADSS2, AFF4, AGAP1, AGAP3, AGO2, AGTRAP, AHNAK, AIDA, AIFM2, AJM1, AK3, AK6, AKIRIN1, AKNA, AKT1, ALPK1, ALYREF, AMFR, ANAPC16, ANAPC2, ANK3, ANKRD13D, ANKRD34A, ANKRD52, ANKRD55, ANXA2, ANXA6, AP1B1, AP1G2, AP2A1, AP3D1, AP4M1, AP5B1, AP5Z1, APOBEC3C, APOBEC3D, APOBEC3G, APOBEC3H, APOBR, APOE, APOH, APP, ARAP3, ARF3, ARFGAP2, ARG2, ARHGAP10, ARHGAP15, ARHGAP25, ARHGAP27, ARHGAP33, ARHGAP35, ARHGAP4, ARHGAP45, ARHGEF1, ARHGEF11, ARHGEF2, ARHGEF28, ARID3B, ARL14EP, ARL9, ARPC5L, ASCC1, ASCL2, ASL, ATAD1, ATF3, ATF7IP2, ATG2A, ATG4C, ATP13A1, ATP1A3, ATP2A3, ATP2B4, ATP6V1G1, ATXN2L, AXIN1, AZU1, B3GAT1, B3GNT7, BACH2, BAG6, BAP1, BATF, BCL2, BCL2A1, BCL2L1, BCL2L12, BCORL1, BCR, BEST1, BEX4, BICDL1, BICRAL, BIK, BLK, BLOC1S2, BLVRB, BMF, BNIP2, BNIP3, BPGM, BRD2, BRD4, BRD7, BRD9, BRI3, BRPF1, BRPF3, BTBD6, BTF3L4, BTLA, C11orf21, C12orf75, C19orf81, C1orf21, C1orf216, C20orf204, C8G, CACNA2D2, CACNB1, CACTIN, CALHM2, CALHM6, CAMK4, CAMTA2, CAPN1, CAPN10, CAPN2, CAPNS1, CARD11, CARMIL1, CARMIL3, CASC3, CASP10, CASP6, CBX6, CBX7, CC2D1A, CCDC112, CCDC136, CCDC18, CCDC180, CCDC184, CCDC66, CCDC85C, CCDC88B, CCDC88C, CCDC92, CCL5, CCNC, CCND1, CCR6, CD200R1, CD244, CD27, CD28, CD55, CD63, CD81, CD83, CDC25B, CDC34, CDC37L1, CDK2AP1, CDK5RAP3, CDKN1B, CDKN2AIP, CEND1, CEP164, CEP250, CEP70, CERCAM, CERS2, CERS6, CES1, CFAP96, CGAS, CHERP, CHMP5, CHN1, CHPF2, CHST12, CHSY1, CHTF18, CHURC1, CIAO2A, CIC, CIITA, CIMAP2, CISD3, CIZ1, CKS1B, CLC, CLCN7, CLDND1, CLIC1, CLIC3, CLK4, CLPTM1, CLUH, CMKLR1, CNIH1, CNN3, CNNM3, CNOT7, CNTROB, COLGALT1, COLGALT2, COMMD10, COQ7, CORO7, COX11, COX7A2L, CPEB2, CREB3L2, CREM, CRIM1, CRIP1, CRIP2, CRKL, CRLF3, CSF1, CSGALNACT1, CSNK1G2, CSTF2T, CTBP1, CTC1, CTNNA1, CTSC, CTSG, CUL9, CWC22, CWC25, CX3CR1, CXCR1, CXCR3, CYFIP2, CYP4F22, CYRIA, CYSLTR1, CYTH4, CYTIP, DAG1, DAPK2, DAPP1, DARS1, DCK, DCTN1, DCUN1D1, DDIT4, DDX23, DEFA3, DEFA4, DEMA1, DENND1C, DENND3, DENND4B, DENR, DGCR8, DGKA, DGKQ, DGKZ, DHCR24, DHX32, DIAPH1, DIP2B, DIPK1A, DLG5, DMWD, DNAAF5, DNAJA2, DNAJC1, DNASE1L2, DNM2, DOK2, DPEP2, DPH6, DPP4, DPP9, DSC1, DSEL, DTWD1, DUS1L, DUSP11, DYNLT1, DYNLT3, ECHDC1, ECRG4, EEF1B2, EFHD2, EFNA3, EFNA5, EHBP1L1, EHD1, EHD4, EIF2A, EIF3B, EIF3E, EIF4B, EIF4G3, ELANE, ELF1, ELF4, EMC1, EML3, EMP3, ENGASE, ENOSF1, EPHX2, EPOP, EPS8, ERGIC2, ERRFI1, ERV3-1, ESF1, ESYT1, ETFRF1, ETV6, EVI2A, EVI2B, EZR, F2R, FAAH2, FAAP100, FADS1, FADS2, FADS3, FAM131B, FAM184A, FAM193B, FAM204A, FAM227B, FAM241B, FAM50A, FAM50B, FAM53B, FAM78A, FASLG, FASN, FASTKD1, FBLN7, FBXO44, FBXW5, FCHSD1, FCRL6, FERMT3, FEZ2, FGFBP2, FGFR1OP2, FGFR2, FGFRL1, FGR, FHIP1B, FHIP2B, FHIT, FHL2, FHOD1, FKBP1B, FKBP5, FLCN, FLII, FLNA, FLYWCH1, FMNL1, FMNL3, FOS, FOSB, FOXD1, FOXO3, FOXO4, FOXP1, FOXP4, FRMD8, FRMPD3, FSBP, FSD1L, FUT8, FYCO1, FZR1, GAA, GAB3, GABPB1, GADD45B, GAK, GALNT10, GALNT6, GANAB, GART, GATAD2A, GBA2, GBF1, GBP1, GCA, GCNT4, GDI1, GDPD5, GEMIN6, GET1, GFOD1, GIGYF1, GIMAP5, GIPR, GIT1, GK5, GLB1L2, GLCCI1, GLE1, GLIPR1, GLIPR2, GLIS3, GLMN, GLUL, GMEB1, GMEB2, GMIP, GNA12, GNAI2, GNB1, GNPNAT1, GOLGA7B, GPBP1, GPC1, GPR15, GPR153, GPR155, GPR160, GPR171, GPR183, GPR65, GPR68, GRK2, GRK6, GSE1, GSK3A, GSR, GSTA4, GTPBP1, GZF1, GZMA, GZMH, H1-0, H1-2, H1-4, H1-5, H2AC11, H2AC12, H2AC13, H2AC14, H2AC15, H2AC16, H2AC19, H2AC21, H2AC4, H2AC8, H2BC14, H2BC18, H2BC5, H3C12, H3C2, H3C7, H6PD, HAPLN3, HAPSTR1, HAVCR2, HBP1, HBS1L, HDAC10, HDAC5, HDAC6, HDAC9, HDGFL3, HECTD3, HECTD4, HEG1, HGS, HIBADH, HINT1, HIP1, HIVEP1, HIVEP3, HKDC1, HLA-B, HLA-DPA1, HLA-DQA1, HLA-DQB1, HLA-DRA, HLA-DRB1, HNRNPA1, HOOK1, HOPX, HOXB4, HOXC5, HRH2, HS6ST1, HSD17B11, HSF2, HSF5, HSPA1A, HSPA1B, HSPA6, HSPD1, HYKK, HYOU1, ICOS, ID3, IER2, IER5, IFFO1, IFFO2, IFI27, IFI44, IFI44L, IFNG, IFNGR1, IFNGR2, IFT38, IFT54, IGF2R, IL10, IL23A, IL2RB, IL6R, IL6ST, IL7, IL7R, IMMP2L, INPP5D, INPPL1, INTS1, IPCEF1, IPMK, IPO7, IQGAP1, IQSEC1, IRGQ, ISCA1, ISG20, ITGA2B, ITGA5, ITGA6, ITGAL, ITGAM, ITGAX, ITGB2, ITGB3BP, ITGB7, ITK, ITPR3, ITPRIPL1, JADE2, JAG2, JAZF1, JMJD7-PLA2G4B, JUN, JUND, KCNAB2, KCTD2, KDM2A, KHNYN, KIAA1671, KIAA2013, KIF19, KIF1C, KIF21B, KIF9, KIFC2, KLF10, KLF11, KLF6, KLF9, KLHDC2, KLHL34, KLRC1, KLRK1, KMT2B, KMT2D, KSR1, KYNU, LAG3, LAMP1, LASP1, LAYN, LBH, LDLR, LEMD2, LEPROTL1, LETM2, LGALS1, LGALS3, LGALS9, LGR6, LILRB1, LIMD1, LIMK1, LINC02210-CRHR1, LINS1, LLGL1, LLGL2, LMBR1, LMNA, LMNB2, LMO7, LPCAT1, LPIN1, LRFN1, LRFN3, LRP8, LRRC8A, LRRC8D, LRRFIP1, LSM14B, LSM5, LSP1, LSS, LTBP4, LY96, LYAR, LYN, LYPLA1, LYRM4, LYZ, LZTR1, MACF1, MAFG, MAGEF1, MAGEH1, MAML1, MAML2, MAML3, MAMLD1, MAN2A2, MAN2B2, MANEAL, MAP1S, MAP3K10, MAP3K13, MAP3K14, MAP3K3, MAP4K1, MAP9, MAPK1, MAPK7, MAPKAPK2, MARK4, MAST3, MATK, MBD5, MBD6, MBIP, MBTPS2, MCM3AP, MCTP2, MCUB, MDC1, MED15, MED24, MED28, MED7, MEF2D, MEST, METAP1D, METRN, METTL4, MGAT4A, MGAT4B, MGRN1, MICU3, MIDN, MINK1, MKI67, MKNK2, MLLT1, MLLT6, MMADHC, MMD, MMP9, MOB3A, MOB3C, MOCS2, MON1B, MPO, MPP7, MPRIP, MPST, MRPL30, MRPL50, MRPS21, MRPS27, MRPS6, MRRF, MRS2, MRTO4, MSC, MSL3, MSN, MSS51, MT1F, MT1X, MT3, MTA1, MTA2, MTERF2, MTERF4, MTFP1, MTM1, MTOR, MTUS1, MUC12, MUS81, MX2, MXD1, MXD4, MXRA7, MYH9, MYO18A, MYO1F, MYO1G, MYO6, MYO9B, MYOM2, N4BP2L2, NACC1, NACC2, NAP1L1, NATD1, NBDY, NBEAL1, NBEAL2, NCLN, NCOR2, NDFIP1, NDRG1, NDUFB5, NECTIN1, NEK6, NEU1, NFATC2, NFATC3, NFE2L1, NFE2L2, NHERF1, NHERF2, NHLRC3, NIPAL3, NIPSNAP2, NISCH, NKG7, NKX2-3, NLRC3, NLRC5, NME7, NME8, NMUR1, NOC3L, NOD2, NOTCH1, NPAT, NPEPL1, NPIPB4, NPLOC4, NPM1, NPTX1, NPTXR, NRIP1, NRROS, NSF, NSMF, NSUN3, NT5C3A, NT5DC1, NUCB2, NUDT12, NUMBL, NUP210, NXT2, OASL, OCIAD1, ODF2, OGG1, OMA1, ORC3, OS9, OSBPL3, OSBPL5, OSBPL7, OSGEPL1, OSTC, OTUD5, OTULINL, OXNAD1, P2RY10, PABIR1, PACS1, PALLD, PARP9, PATL2, PATZ1, PCDH1, PCGF5, PCMTD1, PCNX3, PCSK7, PCYT2, PDCD10, PDCD6, PDE3B, PDE4B, PDE4DIP, PDE7A, PDE7B, PDGFRB, PDK1, PDLIM1, PDPR, PDXDC1, PDZD4, PFKL, PGP, PHF8, PIAS3, PIEZO1, PIF1, PIGK, PIGZ, PIK3AP1, PIK3R1, PILRB, PIP4K2C, PIP4P2, PITPNM1, PKD2L2, PKIA, PKN1, PLA2G6, PLAAT3, PLBD2, PLCB2, PLCG2, PLCH2, PLD2, PLEC, PLEK, PLEKHF1, PLEKHG3, PLEKHO2, PLLP, PLXND1, PML, PNPLA6, PNPT1, POFUT4, POLG, POLR1E, POLRMT, POT1, PPA2, PPARA, PPIL3, PPP1CC, PPP1R13B, PPP1R14B, PPP1R15A, PPP1R18, PPP1R9B, PPP2R2D, PPP3CC, PPP6R1, PPP6R2, PPRC1, PRDX3, PREX1, PRG2, PRH1, PRKCB, PRKCD, PRKD2, PRKN, PRMT2IP, PRMT6, PRMT9, PRORP, PRR11, PRR12, PRR5, PRR5L, PRRC2A, PRRC2B, PRTN3, PSD4, PSMC6, PTCH1, PTGDR, PTGDS, PTK2B, PTPN18, PTPN20, PTPN7, PTPRM, PXN, QSOX1, RAB11FIP5, RAB13, RAB20, RAB29, RAB37, RAB3GAP1, RAB3IP, RAB40C, RABL2B, RABL6, RAC1, RAD51D, RAD52, RAI1, RALGDS, RALGPS1, RALGPS2, RAP1GAP2, RAP2A, RAPGEF1, RASA2, RASA4B, RASAL3, RASGEF1A, RASSF1, RASSF4, RBFOX1, RBM11, RBM15B, RBM3, RBM38, RCAN3, RELB, RETREG3, RFESD, RFNG, RGCC, RGL2, RGMB, RGS3, RGS9, RHBDF2, RHOB, RHOH, RIC1, RIMOC1, RIOK2, RIPK2, RIPK3, RIPOR1, RLN2, RNASE2, RNF123, RNF138, RNF144A, RNF144B, RNF166, RNF167, RNF213, RNF40, RNF44, RNMT, RNPEPL1, ROBO1, RPIA, RPL12, RPL17, RPL21, RPL23, RPL28, RPL34, RPL39, RPL9, RPLP0, RPS13, RPS4X, RPS5, RPS6, RPS6KA1, RPS6KA4, RPS8, RRP12, RSAD2, RSBN1, RSBN1L, RSL1D1, RSL24D1, RTKN2, RTL6, RXRA, S100A12, S100A8, S100A9, S100B, S1PR2, S1PR5, SACM1L, SAMD4B, SAMSN1, SAP30, SAR1A, SARAF, SASH3, SATB1, SAYSD1, SBF1, SBK1, SC5D, SCAF1, SCML1, SCML2, SCOC, SCRN1, SDCBP, SDCCAG8, SEC16A, SEC24C, SEC61A1, SELL, SEMA4B, SEMA4C, SENP7, SERINC5, SERPINB9, SERPINE2, SERTAD1, SESN3, SETBP1, SF3A1, SF3B2, SFMBT2, SFXN1, SFXN3, SGK1, SGTB, SH2D3C, SH3BP1, SH3BP2, SH3GLB2, SH3RF2, SHKBP1, SIDT2, SIGIRR, SIGLEC7, SIGLEC9, SIK3, SIPA1, SKIC2, SKP1, SLAMF7, SLAMF8, SLC12A4, SLC14A1, SLC16A10, SLC1A5, SLC25A25, SLC25A29, SLC25A3, SLC25A42, SLC25A43, SLC25A53, SLC26A6, SLC27A3, SLC30A6, SLC35B3, SLC35E1, SLC35G2, SLC36A4, SLC38A1, SLC38A10, SLC41A1, SLC45A4, SLC47A1, SLC4A2, SLC4A4, SLC67A1, SLC6A6, SLC75A1, SLCO4C1, SLF1, SLX4, SLX4IP, SMAD3, SMARCD2, SMG5, SMIM15, SMIM8, SNRNP200, SNX18, SNX9, SOCS1, SORL1, SOX13, SOX4, SP1, SPAG16, SPATA6L, SPN, SPRY2, SPSB1, SPSB2, SRBD1, SREBF2, SRF, SRGAP2, SRP9, SRRM2, SSBP2, SSH1, SSH3, SSR1, ST3GAL5, ST6GALNAC3, ST8SIA6, STARD9, STAT1, STK10, STK11IP, STK40, STOM, STRADB, STRN4, STX17, STX1A, SUCLA2, SUCLG2, SUGP2, SULT1B1, SUMO4, SUN2, SUPT6H, SUSD1, SYMPK, SYNE1, SYNGR1, SYPL1, SYT11, SYT5, TACC1, TAF1C, TAF4B, TANGO2, TAOK2, TAPBP, TATDN1, TBC1D10B, TBC1D19, TBC1D2B, TBC1D4, TBC1D9B, TBCD, TBKBP1, TBX21, TC2N, TCAIM, TCEAL8, TCEAL9, TCIRG1, TEDC1, TENT5C, TEPSIN, TESC, TESK1, TESPA1, TEX261, TFAP2E, TGFB1, TGFBR3, TGFBR3L, TGFBRAP1, TGIF1, THAP1, THG1L, THOC3, TIMM8A, TJP3, TLN1, TM2D1, TM4SF19, TMEM106B, TMEM107, TMEM120A, TMEM123, TMEM127, TMEM128, TMEM131L, TMEM154, TMEM209, TMEM243, TMEM250, TMEM259, TMEM267, TMEM38B, TMEM41B, TMEM63B, TMEM94, TMIGD2, TMPPE, TMTC4, TNF, TNFAIP8, TNFRSF10D, TNFRSF4, TNFSF10, TNFSF14, TNFSF8, TNPO2, TNRC18, TOGARAM2, TOMM20, TOMM7, TONSL, TP53I11, TP53INP2, TPK1, TPM4, TPP1, TRABD2A, TRAF1, TRAM1, TRAPPC6A, TRAPPC9, TRDMT1, TRIM11, TRIM28, TRIM3, TRIM41, TRIT1, TRPV2, TSC2, TSEN2, TSHZ2, TSHZ3, TSPAN2, TSPAN32, TSPAN6, TSPOAP1, TTC12, TTC16, TTC22, TTC38, TTC39C, TTLL12, TTLL3, TUBA1A, TUBA1C, TUBB2A, TUBB4B, TUBGCP6, TXK, TXNIP, TYK2, TYW1, TYW3, UBA1, UBC, UBE2B, UBE2E1, UBE2E2, UBE2M, UBE2Q1, UBQLN4, UBR4, UCK2, UFL1, UFM1, UGP2, ULK3, UNC13D, UNC45A, UPF1, UPRT, USP13, USP18, USP4, USP44, USP5, USP53, UXS1, VAMP4, VAT1, VAV1, VCAM1, VCL, VCP, VGF, VMA21, VPS16, VPS18, VPS26B, VPS53, VSTM2B, WDR12, WDR43, WDR59, WDR6, WDR73, WDR89, WDTC1, WIPI1, WNT1, XPNPEP2, XPO5, XYLT1, XYLT2, YARS1, YPEL2, YTHDF1, ZAP70, ZBP1, ZBTB22, ZBTB6, ZBTB7B, ZC3H11A, ZDHHC18, ZDHHC8, ZEB2, ZFAND1, ZFP14, ZFP36L1, ZFYVE28, ZFYVE9, ZMIZ1, ZMIZ2, ZMYND19, ZNF10, ZNF140, ZNF236, ZNF260, ZNF276, ZNF277, ZNF280D, ZNF296, ZNF302, ZNF317, ZNF319, ZNF324, ZNF335, ZNF473, ZNF518B, ZNF526, ZNF550, ZNF598, ZNF623, ZNF653, ZNF687, ZNF699, ZNF710, ZNF746, ZNF770, ZNF772, ZNF821, ZNF879, ZNG1B, ZNG1E, ZNHIT3, ZNRF1, ZSCAN2, ZSCAN29, ZSWIM8, ZYX

Column: mmc9.xlsx-Sheet1-Table_S4_Differential_expression_genes_of_CD4_T_cells_between_CML_and_healthy_controls
Genes (1003): AASDHPPT, ABCA2, ABCA3, ABCC1, ABCE1, ABHD10, ABHD17A, ABI3, ABL1, ABO, ABR, ABRAXAS1, ACADM, ACAP1, ACAP3, ACTN4, ADAM12, ADAM8, ADAMTSL5, ADD1, ADGRG1, ADGRG5, ADRB2, AGA, AGAP3, AGO2, AGPAT5, AHNAK, AIG1, AJM1, AKNA, AKT1, AKT2, ALG8, ALOX15, AMFR, ANKRD13D, ANKRD37, ANKRD52, ANKRD55, ANKS1B, AP2B1, APMAP, APOBEC3C, APOBEC3G, APOC1, APOE, ARFGAP2, ARHGAP10, ARHGAP15, ARHGAP26, ARHGAP4, ARHGAP45, ARHGEF1, ARHGEF12, ARHGEF2, ARHGEF40, ARID3B, ARL17B, ARL9, ARMC5, ASCL2, ASPHD2, ATAD1, ATF3, ATF7IP2, ATG4C, ATN1, ATP13A1, ATP2A3, ATP2B4, ATXN2L, AZU1, B3GALT2, B3GALT6, B3GAT1, B3GNT8, BACH2, BAG6, BAP1, BCL2A1, BCL9L, BCORL1, BCR, BEST1, BEX3, BICRAL, BKGD, BMERB1, BNIP3, BORCS5, BPI, BRD2, BRF1, BRI3, BRPF1, BTBD6, BTF3L4, BTLA, C14orf93, C17orf107, C1QTNF3, C1orf21, C20orf204, CABLES2, CACNA2D2, CADM1, CALHM6, CAMK2G, CAMK4, CAMP, CAMTA2, CAPN10, CAPN15, CAPNS1, CARD11, CARMIL2, CARMIL3, CASC3, CASP10, CBX6, CBX7, CCDC14, CCDC18, CCDC180, CCDC184, CCDC85C, CCDC88C, CCDC90B, CCDC92, CCL4L2, CCL5, CCNC, CCR5, CCR9, CD101, CD200, CD200R1, CD244, CD40LG, CD81, CD8B, CDC25B, CDC34, CDC37L1, CDCA4, CDKAL1, CDKN1A, CDKN2A, CDKN2AIP, CDT1, CEBPZOS, CELSR2, CELSR3, CEP164, CEP170B, CEP250, CEP55, CERS2, CES1, CFAP68, CFAP92, CFAP96, CFAP97, CHERP, CHPF2, CHST10, CHST12, CIC, CIITA, CINP, CIZ1, CLCN6, CLCN7, CLEC7A, CLIC3, CLK2, CMKLR1, CNIH1, CNNM3, COL11A2, COL6A2, COMMD10, COPS2, COQ7, COX11, CPSF1, CRIP2, CRKL, CRY1, CSGALNACT1, CSKMT, CSNK1G2, CST3, CST7, CTBP1, CTC1, CTDP1, CTSG, CUL9, CX3CR1, CXCR2, CYFIP2, CYP2F1, CYP2U1, CYSLTR1, CYTH4, CYTIP, DACT1, DAPK2, DAPP1, DCTN1, DCUN1D1, DDIT4, DDX23, DDX60, DEFA3, DEFA4, DEMA1, DENND3, DENND4B, DGAT1, DGKQ, DGKZ, DHCR24, DHX32, DMGDH, DMWD, DNAAF5, DNAJB1, DNAJB14, DNAJC1, DNM2, DOT1L, DPH5, DPH6, DPP9, DPYD, DRC8, DTWD1, DTWD2, DUS1L, DUSP1, DUSP11, DVL3, DYNLL2, DYNLT1, DYNLT3, ECHDC1, ECRG4, EED, EEF1E1, EEIG2, EFCAB14, EFEMP2, EFHC2, EFHD2, EGR1, EHD1, EID2B, EIF2A, EIF3B, EIF3E, EIF4E, EIF4G3, ELANE, ELF4, ELMO2, EML3, ENDOG, ENTPD1, EOMES, EPS8, ERGIC2, ESD, ESF1, ESYT1, ETFRF1, ETV6, EVI2A, EXOSC6, EXT1, F2R, FAAH2, FADS3, FAM168A, FAM241B, FAM50B, FAM53B, FASLG, FASN, FASTKD1, FBRS, FBXL18, FBXL5, FBXO31, FBXO34, FCGR3A, FCHO1, FCHSD1, FCRL6, FGFBP2, FGFR1OP2, FGFR2, FGR, FHL2, FHOD1, FKBP5, FKTN, FLII, FLNA, FMN1, FMNL1, FMNL3, FOS, FOSB, FRAT1, FRMD8, FRMPD3, FSCN1, FZR1, GAA, GABPA, GADD45B, GADD45G, GAK, GALNT10, GANAB, GATAD2A, GBA2, GBP1, GCA, GDI1, GDPD5, GET1, GFI1, GIMAP4, GIMAP5, GIPR, GLA, GLMN, GMEB2, GMIP, GNAI2, GNB1, GNPTAB, GPBP1, GPR141, GPR155, GPR171, GPR183, GPR55, GPR65, GPR68, GRK2, GRK6, GSE1, GSK3A, GTPBP1, GTPBP10, GZMA, GZMB, GZMH, H1-2, H1-4, H1-5, H2AC11, H2AC12, H2AC13, H2AC14, H2AC15, H2AC16, H2AC18, H2AC19, H2AC21, H2BC11, H2BC18, H2BC5, H3C1, H3C11, H4C1, H6PD, HACD4, HBA1, HDAC10, HDAC5, HDGFL3, HECTD3, HGS, HIP1, HIVEP3, HKDC1, HLA-B, HLA-DOA, HLA-DPA1, HLA-DPB1, HLA-DQA1, HLA-DQB1, HLA-DRA, HLA-DRB1, HOOK2, HS6ST1, HSD17B12, HSF2, HSP90AA1, HSPA1A, HSPA1B, HSPA6, HTT, IER2, IER5, IFFO1, IFI27, IFI44, IFI44L, IFIT2, IFITM3, IFT38, IGF2R, IL2RB, IL5RA, IL6ST, IL7R, IMMP2L, INPP5E, INPPL1, INSIG2, INTS1, INTS13, INVS, IPCEF1, IQCN, IQGAP1, IQSEC1, IRGQ, ITGA5, ITGAL, ITGAM, ITGB7, ITPR3, JADE2, JKAMP, JMJD6, JMJD7-PLA2G4B, JUN, JUNB, JUND, KCNAB2, KDM2A, KDM2B, KDM4B, KDM6B, KIAA2013, KIF1C, KIF21B, KIF9, KIFC3, KIR2DL1, KLC2, KLF11, KLF6, KLRD1, KMT2D, KYNU, LAMP1, LAMTOR3, LANCL1, LASP1, LCN2, LDB1, LDLR, LEPROTL1, LETM2, LGR6, LILRB1, LIMD1, LINC02210-CRHR1, LLGL2, LMNB2, LMO7, LPAR6, LPCAT1, LSM14B, LSM6, LSS, LTBP4, LTF, LY96, LYN, LYPLA1, LYZ, M6PR, MAFG, MAML1, MAN2A2, MAN2B2, MAP3K14, MAP3K3, MAP4K1, MAP7D1, MAPK8IP3, MARK4, MAST2, MATCAP1, MATK, MBD6, MCM3AP, MCOLN2, MCTP2, MCUB, MED12, MED15, MED24, MED28, MED7, MEF2D, MEPCE, METRN, METTL15, METTL25B, MFN2, MGRN1, MICAL2, MIDEAS, MIDN, MKNK2, MLC1, MLLT6, MMADHC, MMGT1, MMP23B, MNDA, MORF4L2, MOV10, MPO, MPP7, MROH1, MRPL30, MRPL45, MRPL50, MRPS27, MS4A3, MSC, MSL3, MSN, MT1F, MT1X, MTA1, MTA2, MTG1, MTHFR, MTM1, MTOR, MTUS1, MXD1, MXD4, MXRA7, MYH9, MYO18A, MYO1F, MYO1G, MYO9B, MYOM2, NAA40, NACC1, NACC2, NBEAL1, NBEAL2, NCLN, NCOR2, NEFL, NFATC2, NFATC3, NFE2L2, NFKB2, NFKBIA, NHERF1, NHERF2, NISCH, NKG7, NLRP1, NME8, NMUR1, NOAZFP, NPAT, NPC1, NPIPA1, NPLOC4, NR4A1, NR4A2, NSA2, NSF, NSMF, NSUN3, NT5C3A, NUP188, NUP210, OASL, OMA1, ORC4, OSGEPL1, OSTC, OTUD5, OXNAD1, OXR1, P2RY10, P2RY14, P2RY8, PACS2, PARP10, PARPBP, PATL2, PATZ1, PC, PCMTD1, PCNX3, PCSK7, PDCD10, PDE4B, PDGFD, PDIK1L, PDLIM1, PDZD4, PEAK3, PELI2, PEX3, PHC2, PHLDB3, PHRF1, PI4KA, PIAS1, PIEZO1, PIF1, PIGK, PIGM, PIK3AP1, PILRB, PIP4K2A, PIP4P2, PITPNM1, PKD1, PKD2L2, PKIA, PKN1, PLA2G2C, PLAAT2, PLBD2, PLCB2, PLCB3, PLCG1, PLEC, PLEK, PLEKHG2, PLEKHG3, PLEKHO2, PLOD1, PLPP6, PLXND1, PMAIP1, PML, PNMA3, PNPLA6, POLG, POLR1E, POLR2A, POT1, PPA2, PPBP, PPIP5K2, PPP1CC, PPP1R14B, PPP1R15A, PPP2R2D, PPP6R1, PREX1, PRF1, PRG2, PRH1, PRKACB, PRKCB, PRKCD, PRKD2, PRMT2, PRMT2IP, PRMT9, PRORP, PRPF8, PRR5L, PRRC2A, PRRC2B, PRSS23, PRSS57, PRTN3, PSD, PSD4, PSPN, PTGES3, PTPRJ, PXN, RAB11FIP5, RAB37, RABL2A, RABL3, RAI1, RALGDS, RAP1GAP2, RAP2A, RAPGEF1, RASA2, RASAL3, RASSF1, RASSF4, RBFOX1, RBKS, RBM12, RBM3, RBM43, RCN3, REL, RELB, RETREG3, RGL2, RGS3, RGS9, RHBDF2, RHOB, RIC1, RIPOR1, RNF13, RNF138, RNF213, RNF44, RNPEPL1, RPH3AL, RPL17, RPL21, RPL23, RPL36AL, RPL39, RPS6KA4, RSBN1, RSBN1L, RSL24D1, RTEL1, RTKN2, RUNX3, S100A8, S1PR5, SAR1A, SASH3, SAT1, SATB1, SBF1, SBK1, SC5D, SCAF1, SCAMP1, SCRIB, SDCBP, SDR42E2, SEC22B, SEC31B, SEC63, SELL, SERPINB9, SERPINE2, SERTAD1, SESN1, SETBP1, SETD1A, SF3A1, SFXN1, SGCE, SGSM1, SH2B3, SH2D3C, SH3GLB2, SHOC2, SIDT2, SIGLEC9, SIK1, SIPA1, SKIC2, SKIC3, SKIL, SKP1, SLAMF7, SLAMF8, SLC1A4, SLC1A5, SLC25A29, SLC25A3, SLC26A11, SLC27A3, SLC29A2, SLC2A1, SLC2A8, SLC30A6, SLC35B3, SLC35G2, SLC38A10, SLC38A12, SLC46A1, SLC4A2, SLC71A1, SLC75A1, SLC9A9, SLCO4C1, SMG9, SMIM13, SMIM15, SMIM35, SMIM8, SND1, SNPH, SNRNP200, SNTA1, SNX18, SPN, SPON2, SPPL3, SPSB1, SPTSSB, SREBF1, SREBF2, SRGAP2, SRM, SRP9, SRRM2, SSBP2, SSBP3, SSR1, ST3GAL5, ST7L, ST8SIA6, STAT1, STIM1, STIP1, STK10, STK11IP, STK36, STX17, SUCLA2, SUGP2, SULT1B1, SUMO2, SUN2, SUPT5H, SUSD1, SUV39H2, SWAP70, SYNE1, SYNGR1, SYPL1, SYT11, SYT5, TACC1, TAF1C, TAMALIN, TASP1, TATDN1, TATDN2, TBC1D10B, TBC1D13, TBC1D19, TBC1D2B, TBKBP1, TBX21, TC2N, TCEA1, TCF25, TCIRG1, TEPSIN, TESC, TESPA1, TEX261, TFAP2E, TFB1M, TGFB1, TGFBR3, THOC3, TLE3, TLR1, TM2D1, TM4SF19, TMA16, TMEM106B, TMEM123, TMEM128, TMEM131L, TMEM167A, TMEM201, TMEM209, TMEM250, TMEM267, TMEM38B, TMEM94, TMIGD2, TMX1, TNF, TNFAIP8, TNFSF13B, TNFSF14, TNFSF8, TNFSF9, TNRC18, TOGARAM2, TOMM7, TONSL, TOP2A, TP53I11, TP53INP2, TPD52, TPRKB, TRAF1, TRAT1, TRIM28, TRIM61, TRIQK, TSC2, TSPAN32, TSPOAP1, TTC16, TTC22, TTC33, TTC38, TTLL3, TTLL4, TTYH3, TUBA1A, TUBB2A, TUBB4A, TUBB4B, TXNDC9, TXNIP, TYK2, UBA1, UBC, UBE2C, UBE2E2, UBE2J1, UBE2S, UBLCP1, UBR4, UFL1, UFM1, UGP2, ULBP2, UNC13D, UNKL, USP13, USP19, USP4, USP53, UTS2, VMA21, VPS16, WDR36, WDR5, WDR6, WDR81, WDR89, WDTC1, XBP1, XCL2, YARS1, ZAP70, ZBTB10, ZBTB4, ZBTB6, ZC3H11A, ZC3H12D, ZCCHC7, ZDHHC18, ZDHHC8, ZEB2, ZFAND1, ZFP14, ZFP36, ZFYVE28, ZMIZ2, ZMYND19, ZNF142, ZNF251, ZNF266, ZNF276, ZNF316, ZNF324, ZNF335, ZNF33B, ZNF442, ZNF460, ZNF518B, ZNF598, ZNF628, ZNF683, ZNF770, ZNF783, ZNF792, ZNG1B, ZNG1E, ZSWIM8, ZZEF1
